Paper: PMC7215397
Source: Rummagene, which extracts columns of genes from supplementary tables. Genes are given as human symbols even where the study used another organism, and not in the table's order.

Column: ijms-21-02834.nxml--Symbol
Caption: a specific gene. For clarity, the data are shown in Table 5 (males) and **Table 6**  Changes in the expression of genes in the VEGF pathway in females induced by SAMeEIF2S1FLT1HRASMAP2K2PRKCARAF1RRASSRCVEGFA
Genes (9): FLT1, RAF1, HRAS, MAP2K2, RRAS, VEGFA, SRC, EIF2S1, PRKCA
